Source: Rummagene, which extracts columns of genes from supplementary tables. Genes are given as human symbols even where the study used another organism, and not in the table's order.

Genes (14): PLTP, PIK3R3, PDGFD, F2RL1, BMP1, RNASE2, KDR, AR, SLC40A1, EDNRB, CALCRL, TEK, CX3CL1, NR3C2
Column: Table2.XLSX-Sheet_1-Supplementary_Table_2_Association_between_PIGs_and_TFs
Caption: Click here for additional data file

Genes (28): FOXP1, EPAS1, RARA, SREBF2, AR, IKZF1, PPARG, PRDM1, FLI1, NR5A2, LMO2, LEF1, MXI1, SOX17, MITF, NR3C1, PML, FOXO1, STAT1, KLF11, WWTR1, NFATC1, MEF2C, NOTCH1, NR2F1, ESRRA, ETS1, ERG
Column: Table2.XLSX-Sheet_1-Unnamed_1
Caption: Click here for additional data file

Genes (5): VSIR, NECTIN3, PDCD1LG2, CD274, LGALS9
Column: Table3.XLSX-Table_S3-Unnamed_1
Caption: Click here for additional data file

Genes (11): TNFSF14, TNFSF4, TNFSF18, TNFSF9, CD58, CD40, CD70, ICOSLG, TNFSF15, SLAMF1, TNFSF8
Column: Table3.XLSX-Table_S3-Unnamed_2
Caption: Click here for additional data file

Genes (10): RALGPS2, BTLA, BANK1, BLK, CD79B, CD79A, BACH2, HVCN1, FCRL3, FCRL1
Column: Table3.XLSX-Table_S3-Unnamed_3
Caption: Click here for additional data file

Genes (259): CXCR5, TNFRSF10B, IL1R1, IL13RA2, BMP15, BMP4, ILK, CSF2RA, IL17RC, IL11RA, CXCL12, HACL2, CXCL11, IL9R, IL1RN, IFNE, IL17RE, IFNGR1, CCR8, IL18RAP, IL2, IL10RA, IL2RG, CCL21, IL17A, IFNA6, CSF1, IL36RN, TNFRSF13C, EPOR, TNFRSF25, CXCL8, IL25, IFNK, TGFBRAP1, TNFRSF8, IL22RA1, TNFSF13B, IL22RA2, TNFSF9, CCL26, CXCL9, TNFSF12, IL17REL, IFNA8, TNFRSF17, ILF3, TNFAIP3, BMP2, CXCL16, IFNB1, IFNLR1, TNFAIP6, ILDR2, CXCL14, BMP5, BMP1, CCR9, TNFRSF9, TNFRSF10A, CCL14, BMP8B, IL21, TNFSF10, BMP2K, IL6ST, IL36G, IL11, IL17C, TNFAIP1, TNFRSF1A, TGFB1, IL15RA, IFNA2, IL19, IL21R, IL37, IL17RB, TNFRSF12A, TNFSF11, TNFAIP8, IL17D, IL2RA, TNFRSF11A, CCL18, IL1RAPL1, CCL5, TGFA, TNFRSF11B, IFNAR1, IL7R, TGFB3, CCL8, CCL11, IL12B, BMP3, TNFSF18, CCL4L1, CCL7, TNFRSF18, CCR2, CCL25, CCL4, IL33, IL12RB2, IL3RA, IL10, IL18, CCL3, ILF2, IFNA10, IFNA7, CCL2, IL13RA1, CXCL3, TNFSF13, IL18R1, CCL17, IL32, IFNG, TGFBR3, IL5, BMPR2, CXCR2, IL22, IL24, IL36B, TNFRSF1B, CXCR4, IFNA4, TNFSF12-TNFSF13, TNF, CXCL13, IFNGR2, IFNA21, CCR1, IL6R, CCL23, TGFBR2, TIPE3, CXCR1, TNFAIP2, CCL27, IL20, IL9, IFNA13, IL20RA, BMPER, IL27RA, IL12A, CXCL10, IL34, IFNA16, TGFB2, IL1RAPL2, TNFRSF6B, IFNA5, CCL20, CSF3R, CXCR6, IL5RA, IL38, TNFRSF10D, TNFRSF10C, IL33R, CCL24, IL1RAP, IL17F, IFNL2, TNFRSF4, CCRL2, CX3CL1, TGFBI, IL23R, TNFRSF21, IL17B, IL1A, XCL2, CCR3, TGFBR1, IL17RA, TNFSF4, CSF1R, ILKAP, IL26, TNFRSF14, IL13, IL31RA, CXCL17, TNFRSF13B, TNFSF8, IL12RB1, BMP10, CCR6, TIPE1, CCL22, CX3CR1, CCR7, TNFRSF19, EPO, CCL1, IL10RB, IFNL1, CCL28, IL17RD, TNFSF14, IFNA1, CCL16, BMP6, IFNA14, TNFSF15, IL16, IL4R, TGFB1I1, IL4, CCL3L3, IFNAR2, CXCL5, IL31, IL1B, BMPR1A, CXCR3, IL36R, BMPR1B, BMP7, TIPE2, IL18BP, IL4I1, IFNW1, XCL1, CCR5, CSF2RB, CCL19, CSF3, CCL15, IL2RB, IFNA17, NOCT, CCR10, IL1R2, IL6, CCL13, BMP8A, CXCL1, IL23A, CCR4, IL36A, IL27, CXCL2, CXCL6, IL3, TPO, CSF2, IL15, IL7, CCL3L1, ILDR1, IFNL3, IL20RB
Column: Table3.XLSX-Table_S3-Unnamed_4
Caption: Click here for additional data file

Genes (47): LGALS9, PDCD1, NRP1, TIGIT, VSIR, TNFRSF8, CD44, TNFRSF9, VTCN1, PDCD1LG2, CD274, HHLA2, LAIR1, BTLA, CD40LG, TMIGD2, CD27, CD244, IDO1, CD200R1, TNFSF14, CD86, KIR3DL1, CD70, TNFSF18, IDO2, ICOSLG, CD80, LAG3, TNFSF15, BTNL2, TNFSF4, CD200, CTLA4, ADORA2A, CD48, CD28, CD160, TNFRSF18, HAVCR2, TNFSF9, CD276, ICOS, TNFRSF25, TNFRSF14, TNFRSF4, CD40
Column: Table3.XLSX-Table_S3-Unnamed_6
Caption: Click here for additional data file

Genes (20): HLA-DOA, HLA-E, HLA-DMB, HFE, HLA-DMA, HLA-A, HLA-DPB1, HLA-DPA1, HLA-DQB1, HLA-DRA, HLA-DRB1, HLA-F, HLA-DQB2, HLA-DRB5, HLA-G, HLA-DQA2, HLA-B, HLA-DOB, HLA-C, HLA-DQA1
Column: Table3.XLSX-Table_S3-Unnamed_9
Caption: Click here for additional data file

Genes (15): CD19, IL12B, TBX21, CCL5, GNLY, CXCL9, CXCL13, IL12A, PRF1, CXCL10, IRF1, STAT1, CD8B, GZMB, IFNG
Column: Table3.XLSX-Table_S3-Unnamed_11
Caption: Click here for additional data file

Genes (9): CYBB, LGMN, GPNMB, FUCA1, CD68, CLEC5A, HS3ST2, MMP9, TM4SF19
Column: Table3.XLSX-Table_S3-Unnamed_12
Caption: Click here for additional data file

Genes (9): SELL, NLRP12, EVI2B, MEGF9, PADI4, HSD17B11, KDM6B, MNDA, TRANK1
Column: Table3.XLSX-Table_S3-Unnamed_15
Caption: Click here for additional data file

Genes (40): CCND1, OAS3, IFITM3, ISG15, REL, CXCL9, PLA2G2A, NOX1, OAS2, IFIT3, CD276, PTGES, OAS1, IL33, MMP7, TLR2, LGMN, CXCL10, MX2, PPARG, ITGA2, ICAM1, IFIT2, AIM2, BLNK, CD14, IL1RN, CD44, RETNLB, HMOX1, TNFRSF12A, PLA2G2D, IFIT1, PLAUR, BST2, ANXA1, TIRAP, PLAT, MX1, SCARB1
Column: Table3.XLSX-Table_S3-Unnamed_17
Caption: Click here for additional data file

Genes (10): CLEC4C, GZMB, IRF7, PTCRA, IRF8, CXCR3, PHEX, LILRA4, PLD4, IL3RA
Column: Table3.XLSX-Table_S3-Unnamed_18
Caption: Click here for additional data file

Genes (10): TIGIT, LAIR1, BTLA, CTLA4, CD160, CD244, HAVCR2, CD274, VSIR, LAG3
Column: Table3.XLSX-Table_S3-Unnamed_19
Caption: Click here for additional data file

Genes (13): TNFRSF9, SLAMF1, CD28, CD2, CD40LG, TNFRSF8, TNFRSF4, ICOS, TNFSF14, CD226, CD27, TNFRSF18, TNFRSF25
Column: Table3.XLSX-Table_S3-Unnamed_20
Caption: Click here for additional data file

Genes (8): IFNG, CD38, LTA, TBX21, STAT4, CSF2, CTLA4, IL12RB2
Column: Table3.XLSX-Table_S3-Unnamed_23
Caption: Click here for additional data file

Genes (6): IL26, PMCH, GATA3, LAIR2, CXCR6, SMAD2
Column: Table3.XLSX-Table_S3-Unnamed_24
Caption: Click here for additional data file

Genes (119): CD2, GIMAP5, DOK2, CSF2RB, PAX5, HCST, NCF4, F5, XCL2, DOCK11, SASH3, CORO1A, IL2RG, VAMP5, MFNG, ARHGAP25, TRAF3IP3, ARHGAP30, LCK, TBX21, PVRIG, CD3D, FYB1, SH2D1A, FCRL3, PTPRC, MS4A6A, CD86, CD3G, CD247, TNFRSF4, SLAMF6, SELL, RIPOR2, ITGA4, CD52, IL16, DOCK2, SIRPG, CFHR1, CD3E, ITK, CD40, SELPLG, CD6, ICOS, PRKCB, CD8A, GIMAP6, GPSM3, SIT1, MAL, TLR1, KLHL6, SPNS1, CCR7, TBC1D10C, LILRB1, PAG1, ARHGAP9, STAT4, CLEC2D, SLAMF1, KLRD1, CCR2, PLAC8, MPEG1, GPR171, GIMAP4, TIGIT, GPR18, GZMK, FCRL5, CYBB, CD38, KLRK1, XCL1, IKZF1, PRKCQ, PARVG, LAT, IL10RA, CD53, ITM2C, THEMIS2, TCL1A, ARHGAP15, GIMAP7, IRF4, CFH, HCLS1, PIK3CD, LY9, MZB1, INPP5D, CD48, CD79A, TARP, P2RY8, CD27, IL2RB, GLYR1, LAX1, NLRC3, STK10, PTPRCAP, IL7R, CST7, TRAT1, LPXN, MS4A1, NCKAP1L, ACAP1, CD28, EVI2B, PLEK, CCL5, LCP2, IFFO1
Column: Table3.XLSX-Table_S3-Unnamed_25
Caption: Click here for additional data file

Genes (70): IL1R1, JAK1, ZNF282, IL12RB2, CD177, SLC35F2, TMEM184C, VDR, PTPRJ, NETO2, TMPRSS6, HS3ST3B1, TFRC, CD274, CHST2, IL1R2, KSR1, TNFRSF4, IL21R, TIGIT, NPTN, MAGEH1, NDFIP2, ACSL4, ACP5, CTSC, TMT1A, ADPRH, BCL2L1, ADAT2, GRSF1, SSTR3, NFAT5, LEPROT, HTATIP2, GCNT1, FKBP1A, ANKRD10, ZBTB38, SOCS2, IKZF2, THADA, RRAGB, CTLA4, ENTPD1, LIMA1, BATF, CSF1, ICOS, CSF2RB, CCR8, TNFRSF18, NAB1, CHRNA6, AHCYL1, LTA, LAYN, ERI1, CASP1, HSDL2, LY75, CHST7, SSH1, ETV7, CADM1, LAPTM4B, RNF145, LAX1, NFE2L3, TRAF3
Column: Table3.XLSX-Table_S3-Unnamed_26
Caption: Click here for additional data file

Genes (10): IFIT2, MX1, IRF7, TNFSF10, DDX4, RSAD2, IFIT3, MX2, ISG20, IFIT1
Column: Table3.XLSX-Table_S3-Unnamed_27
Caption: Click here for additional data file

Paper: PMC8733896
